Paper: PMC7754930
Source: Rummagene, which extracts columns of genes from supplementary tables. Genes are given as human symbols even where the study used another organism, and not in the table's order.

Column: TBSD_0_1850360.nxml--Gene
Genes (9): SGCE, PGM5, CLU, NUDT21, ANK2, CFD, SLC16A3, ISLR, MDH1
